Paper: PMC9220981
Source: Rummagene, which extracts columns of genes from supplementary tables. Genes are given as human symbols even where the study used another organism, and not in the table's order.

Column: biomolecules-12-00796.nxml--Target_mRNA
Caption: resistance through sponging miR-138-5p [148]. The PH-relevant interactions of circRNA-miRNA-mRNA axis are shown in **Table 1**  Selected circRNAs act as miRNA sponges and positively regulate their genes in PHCDK6EYA3Myo10PDCD6CNN3-CAMK2DAKT3CCND1KCNB1ATRFOXC1STAT3ATXN1ATA2A2
Genes (9): EYA3 AKT3 STAT3 CDK6 KCNB1 CCND1 ATR ATXN1 FOXC1
